Gene lists read by software from the paper's tables and supplementary files (Rummagene). Names were converted to human gene symbols, whatever the organism studied; row order is not kept.

Genes (16): CDH6, ZNF181, CUBN, ALKAL1, STK32A, ELFN1, KLHL30, CNTNAP2, ANKRD1, ACTC1, ACTG2, ADGRG7, MOXD1, JCAD, GTSF1, KRT34
Column: ziaf128.nxml-Table_2-Unnamed_1

Genes (7): TBP, NACC2, CUL7, ACTC1, MOXD1, JCAD, ELFN1
Column: supplement_ziaf128.pdf-2-Gene

Genes (192): EPPK1, NACC2, MFAP3L, MYO18B, ARHGAP31, AMOTL2, TSC22D3, RELL2, NCF2, ALS2CL, ITIH3, ACTC1, TEK, MEX3B, C3orf52, KRT18, C11orf96, FOXC2, NRXN3, ESM1, LIF, DBNDD2, NTN4, FOXS1, NUP42, SLC6A17, BACH2, HIVEP3, SORBS2, PGM5, INHBA, SERPINA9, PICK1, AP4E1, CMIP, MGAM, KIAA1671, TINAGL1, PDLIM3, HES4, TPD52L1, TTC9, GALNT3, ACTA2, COL22A1, GJD2, KCNC3, LRRC8A, MYOC, PKP1, KRT34, PALMD, SHISA3, SHC2, KRTAP1-1, HTR1B, MYCT1, CDH8, RTN1, ACTG2, ANO1, ZNF804A, GATD3, GTPBP4, JAM2, NEXN, FRMD3, SLC4A2, PCDH1, NPAS4, NTRK2, KRT14, MYOCD, IGFBP7, SLC7A6, WWC2, GDF6, IL33R, ANKRD1, HAS3, TGFB2, CDK7, EFHD1, MYH11, KCNH1, CDH6, NPNT, ANK1, CYP2E1, DACT1, B4GALNT3, PADI1, ABI3BP, FLT1, DGKQ, EPGN, TNFAIP3, ACAN, HHEX, SCUBE3, PADI2, SPINT1, DAPK3, EFCAB8, ERBB3, ALKAL1, FAM177A1, JCAD, SLC25A25, VGLL4, PPP1R13L, TRPC6, COL4A3, MCF2L, KCTD16, WIPF3, SLC2A1, SERPINE1, PANX2, LATS2, TRAF5, LUZP2, NMNAT2, OSTM1, NPAS1, LZTS1, BHLHE40, XIRP1, MAMDC2, FGF1, SCN9A, CORIN, HBEGF, HHIP, NECTIN2, ADRA1B, CCN2, CSF2RB, REEP1, FOXO3, COBLL1, FGD4, CDH18, DLX2, SYT16, CNTNAP2, SERTAD2, JMJD6, ADRA2C, JAG1, HAPLN3, HHAT, CTNND2, TMEM41B, UNC13A, PKP2, ENTPD7, PDLIM5, ARC, MFGE8, AP1S3, CNN1, SLC7A2, SOX8, FSTL3, ADGRF5, MAFF, CTIF, SORBS1, LIMS2, SEC14L1, SERPINB2, MFSD2A, GRB14, TNFSF9, KRT16, MAFK, RUSC2, EBI3, MCAM, SLC1A7, KLHL30, HES5, COL4A1, SLC22A23, PXDC1, TBXAS1, IL1B, RASGRP1, TMEM178B, CCDC81, HCK
Column: supplement_tables_1-8_ziaf128.xlsx-S1_Upregulated_Genes-HGNC_symbol

Genes (34): DBP, STK32A, IL20RB, ZNF619, ADGRG7, FAXDC2, CIITA, NPIPB2, MORN1, CUL7, PCDHGC3, GVQW3, MOXD1, ETV1, IL17RB, GTSF1, TSTD1, OARD1, LAMB4, CUBN, FREM1, C1orf56, SPATA6, APOD, CHDH, ZNF181, ELFN1, PTN, TMEM26, MAMSTR, SPHKAP, EVL, GPSM2, RGCC
Column: supplement_tables_1-8_ziaf128.xlsx-S2_Downregulated_Genes-HGNC_symbol

Genes (169): JMJD6, RGCC, NRXN3, ADRA2C, SCUBE3, PCDH1, IL17RB, NPNT, VGLL4, TBXAS1, ANK1, TEK, CDK7, IGFBP7, PADI2, HHEX, PDLIM5, DLX2, ESM1, MAFK, CSF2RB, FREM1, SLC2A1, COL22A1, CYP2E1, MGAM, MCAM, MAMSTR, HTR1B, EPGN, ZNF619, ADGRF5, FOXO3, PCDHGC3, ACTC1, ANKRD1, WWC2, ACAN, MFSD2A, NTN4, PTN, HAPLN3, MAFF, LATS2, NPAS4, KRT14, CTIF, GALNT3, PICK1, SLC25A25, ADRA1B, AMOTL2, DBP, KCTD16, CNTNAP2, CNN1, TPD52L1, KCNH1, LZTS1, NACC2, COL4A3, CIITA, GPSM2, XIRP1, ETV1, GTSF1, NPAS1, RTN1, OSTM1, ALKAL1, TSTD1, ANO1, NEXN, SHC2, SOX8, EPPK1, FRMD3, MYOCD, EFHD1, KRT34, TSC22D3, EVL, JAG1, CTNND2, PKP2, IL1B, IL20RB, ERBB3, FGD4, DGKQ, APOD, UNC13A, JCAD, SPINT1, PALMD, PGM5, TNFAIP3, CUL7, HES5, EBI3, SCN9A, MYH11, KRT16, SPATA6, LAMB4, RASGRP1, KRT18, SLC6A17, LRRC8A, BACH2, FOXC2, FOXS1, MYOC, SERPINE1, JAM2, PKP1, ENTPD7, BHLHE40, FLT1, PDLIM3, CDH18, CUBN, LIF, INHBA, DAPK3, TRAF5, WIPF3, MFGE8, GJD2, ARC, SLC1A7, CDH8, TNFSF9, SEC14L1, COL4A1, SLC4A2, RELL2, TGFB2, ZNF804A, TRPC6, GDF6, MYCT1, DACT1, HHIP, PPP1R13L, SORBS1, HBEGF, FAXDC2, FGF1, NECTIN2, KCNC3, MYO18B, HCK, NTRK2, GTPBP4, SHISA3, ACTG2, PANX2, ACTA2, IL33R, HES4, ABI3BP, CDH6, SORBS2, CCN2, HIVEP3, SLC7A6, LIMS2, FSTL3
Column: supplement_tables_1-8_ziaf128.xlsx-S4_Significant_genes_in_GOs-Gene_ENSEMBL_ID; supplement_tables_1-8_ziaf128.xlsx-S4_Significant_genes_in_GOs-HGNC_symbol

Genes (39): FADS2, GPAM, MGLL, DGAT1, AGPAT4, ACSL5, SCD, MOGAT3, ACACB, ACSL3, FASN, GPAT2, LPIN3, ELOVL2, ELOVL7, ELOVL1, AGPAT3, AGPAT1, FADS3, ELOVL3, ACACA, PNPLA2, ELOVL5, LIPE, ACSL6, FADS1, DGAT2, AGPAT2, AGPAT5, ACSL4, LPIN2, GPAT4, MOGAT1, GPAT3, ELOVL6, ACSL1, MOGAT2, LPIN1, ELOVL4
Column: supplement_tables_1-8_ziaf128.xlsx-S8_TAG_Related_genes_DGE_result-Gene_ENSEMBL_ID; supplement_tables_1-8_ziaf128.xlsx-S8_TAG_Related_genes_DGE_result-Gene_name

Paper: PMC12445838
